Paper: PMC10590130 (part 2 of 2)
Gene lists read by software from the paper's tables and supplementary files (Rummagene). Names were converted to human gene symbols, whatever the organism studied; row order is not kept.

Column: Table_2.XLSX-T1_CT_UpStream-Unnamed_2
Caption: Click here for additional data file
Genes (1340): GSDMB, KLK6, KAT2B, MYOC, ATG7, SELP, APLNR, RGMB, KRAS, TWIST2, TIAL1, IDH1, SERPINH1, GNAS, SNAI2, PRDM1, CD14, APP, MYCT1, SPRY2, CUX1, C1QA, CAV1, TERT, HOXA9, PSMB11, RRAS2, NSD3, PTBP3, MBD3, MAFK, NCF2, MKNK1, NOX4, ICAM5, COL6A1, NR1H3, LDLR, ALX1, SHH, PLA2G4E, RNASEH2B, FASN, MDK, TOM1, TGFBI, ZBTB33, SPI1, IFNGR1, H1-2, GLIPR2, EDN3, MAP1LC3B, MAPK13, FBN1, MSTN, SOX2, ECE1, MAPK1, STK39, CD36, TFEC, FGF2, PTAFR, APBA2, NPAS1, NBEAL2, AIRE, ESRRA, NAT8, TGM2, CPEB1, EMX2, TP63, ADIPOQ, RER1, LGALS3, SMAD7, ZFP36, MRGPRX3, DSP, TPM3, DLGAP1, RAC1, ACVRL1, TCF3, HRH3, ZNF507, COL5A1, HMGA1, IL11, IRS1, SCGB1A1, XBP1, CETP, JAG1, MC4R, CCND1, RBBP5, MAVS, JUN, MARCHF5, NR1I2, CEBPE, PTTG1, DRAP1, HTATIP2, NHLRC1, NECAB3, NOS3, PDGFC, ABCB4, NEUROG1, KLF6, TAOK2, ATF6, SERPINB3, S1PR2, SMYD3, CBX5, TUBB1, GPX4, TAFAZZIN, SRSF1, PPBP, GABARAPL1, CDO1, CBX7, NREP, ELOVL3, SIX5, HRAS, RRM2, CSNK2A2, IL17RA, DNMT3B, TP73, FOXN2, IL20, ARFGEF2, STAT6, TUG1, IGFBP7, POMC, IFRD1, IL9, KDM3B, ABCA2, CLDN1, NGF, LRPAP1, DACT1, HTR2B, DAB2IP, CYP4V2, AFM, EFNA3, TEK, MIA, SOD2, ATP2B2, RAF1, CLCA2, BCR, BMP4, STING1, CYTL1, IKBKB, COMMD3, NSD1, NEUROG3, LTBP1, IVNS1ABP, PITX2, ACOX1, RET, ETV5, APOA4, NCSTN, SLC14A2, SCARB1, ALKBH5, NEIL2, SEC23B, SULF2, NFKB1, TRAF6, CLEC1B, IFNA2, HOXA10, OPA1, MYZAP, CR1L, SREBF1, PDE6B, NR1H4, APLN, SLC39A6, NLK, ONECUT1, NAGLU, BMPER, NDRG1, EPO, GLB1, MALT1, INSIG1, QKI, CFB, STAR, HNRNPA2B1, RANBP10, THEM6, CTNND1, ESRP2, ALDH1A2, TAF5, AOC3, RTN1, MTA3, HNF4G, ERBB2, ST6GAL1, PKM, JAK2, KLF2, XIAP, FXYD5, DICER1, TRIM2, GABARAP, FOXM1, RHO, ABCC8, HNRNPU, RAC2, SGTA, EDNRA, PRRX1, NFE2L2, SFRP1, ITM2C, GALNT4, F2, ANPEP, POSTN, SNRPA, ICAM1, GGA3, PSEN2, TAC1, THBS1, DSTYK, RPS14, PLK1, MEMO1, SMCR8, MAPK3, STMN2, IGF1, APOA1, LATS2, ADAM12, HDAC6, CCN1, TLN2, RALA, TIMP2, B4GALNT1, CLDN3, APBB2, E2F3, PHB1, SHC3, MMP2, ILK, IL10RA, LEF1, TXNIP, MDM4, SAA1, CHADL, PCGF2, ATOX1, LIPG, CLCN5, LCP2, ZBTB18, TCF12, HMMR, RAB27B, FLCN, ABCA1, ITGAM, TP53INP1, CDCP1, S1PR4, LEPR, MAP3K4, BAG4, AGER, MCAM, AKT1, CEMIP, CADPS, CDK19, FBXO32, VIPAS39, CBFB, SOX7, DYSF, FLT1, GSN, GRB10, GPX5, SORL1, NFYA, PLAU, ADAMTS12, BAG1, MAPT, EPHB4, ARHGAP31, MED16, PDLIM1, MECP2, DEF6, GMNN, TWF2, PRKCA, EZH2, TSPAN33, IL12B, NR5A2, NR0B2, MAPK8, RTN2, ROR1, IL15, CCN2, AGT, NFAT5, HNF1B, DEPTOR, HAND1, MITF, ITGB6, LAMA4, HM13, SPP1, RUNX2, RARA, FGFR1, F11R, TCF4, RTKN, JUNB, CTBP2, SOST, CXCL10, CREBBP, SNX27, TGFB1, CXCR4, CDH4, KLC1, IRF1, COL4A3, POMGNT1, UBA1, PSMB7, GATA4, ALYREF, KLK5, PTPN9, TFAP2A, CUL4B, PIK3R1, ZEB2, DSC2, PLEK2, PIAS3, SRF, HOXA5, PAK1, EP300, SORCS1, RHBDD1, IL17A, ERCC3, PALMD, THY1, ACO1, KDM4B, ROCK2, DPP4, MAP3K1, MFAP5, KRT5, ATP5IF1, USP8, ZFPM1, SFMBT1, TXNDC5, MTTP, CDKN2A, TAL1, EIF3E, LGALS1, GGCT, IGFBP5, SFN, FOXJ2, MAD2L2, MTA2, H3C14, LAMP2, RIPK1, NFKBIA, CREB1, BIN1, MTDH, KPNA2, IL17RC, WT1, HAVCR2, UBQLN2, EFNA4, SNRPB, SMPD1, ZC3H12A, AMBRA1, THBS4, ITGA11, KDM8, TBR1, GPD1L, SIGIRR, ADORA2A, ILF3, HAS2, SMAD4, EXOC8, RORC, NGEF, ETV4, RELA, GPX1, ADTRP, SPINT2, SDCBP, TSPAN10, MYB, MRTFA, SDHB, ITGB8, PIK3CG, SFTPD, TRH, FOS, PROX1, PPARGC1A, USP22, IL13, IL1B, IFNG, HGF, PTP4A1, FLOT2, SOD1, GALNT6, RBBP7, PSEN1, APOC3, LONP1, LAMC2, NEDD9, HLTF, SORT1, FGF3, TNFRSF11B, HCAR1, SOX13, RIN3, CCKAR, TAF4B, RILP, LILRB1, LTBR, SMYD1, NFYB, HK2, NR1H2, S100P, OTX2, BACE2, PSG1, NTRK1, SENP7, SMARCA5, SMARCC1, PRKCB, CDH1, TNFAIP6, PSMB4, RNASEH1, CD38, EPHA4, SYNJ1, RCAN1, CDK7, FGF1, RPL39, PKD1, DLX1, ITGB1, CEACAM1, HFE, SNX17, RPL13A, ACSS1, PSME3, ADCY3, TSLP, IL1R1, CTSA, PIKFYVE, ARCN1, UCP1, BNIP3L, IL11RA, CSNK2A1, MEIS2, CALHM1, ITGB3, PROC, ZDHHC21, MMP8, USF1, IRF2, PPP3R1, GATA1, IDE, CSF3R, ESR1, APBA3, ESR2, IGFBP3, IL22, LIPE, MYL2, SP3, FXN, THRA, APOH, CDH3, NPR1, LIN28B, CDC6, MPG, SLC2A3, ANTXR2, EIF4G2, KLF11, FKRP, ERBB4, JUND, DGCR8, FMOD, FBXL20, EEF1D, SMAD2, DNAJA4, S100A8, MZF1, CA4, BTK, RELN, CYSLTR1, AKT3, PTCRA, PTGES, SOCS3, HSF1, ECM1, MYF6, APBA1, STK17A, KLF4, BTBD7, SPOCK1, BCL2L11, TLR9, QPCT, SLC40A1, HEPH, E2F1, SND1, LRRC32, SMPD3, CEBPA, ITGA9, CX3CL1, TBP, EHF, FDFT1, HNF4A, PTHLH, INHBA, EHD1, GLIS1, YBX1, PDCD10, POLR2A, WWC1, EHMT2, GNA15, ENO1, ARNT2, ZNF106, TSKU, MAFB, HTT, STAT5A, ST6GALNAC1, SLC11A2, NSRP1, HIF3A, INS, ID4, PECAM1, NT5E, SLC22A5, TNF, BCAN, SNAI1, KL, COP1, C1QTNF1, SENP2, PLA2R1, F3, PTPRR, ARID1A, FOXP3, BMP7, OCRL, TINCR, IGFBP1, ATIC, TRPM2, RANBP3L, UPF1, RGCC, GIT1, COMMD9, MGAT5, SENP1, MFN1, LOXL1, EIF2B5, RAB11FIP1, YWHAG, SRC, S100A2, SNRNP70, PAX5, FOXC2, OPRM1, BRCA1, OR51E2, NPAS3, LOXL3, ARF3, P4HB, EGFR, TNFRSF1A, KDM1A, NDUFAF3, VPS26A, PRMT2, TSPAN15, ACOT8, COL18A1, PDCD5, FOXA1, ERBB3, AP2A1, AKT2, GRM5, LRP6, FSCN1, LAMP1, TFEB, CST5, ITGA5, SCUBE3, HIF1A, BANF1, FCHSD2, COMMD5, FOXA2, OSM, SIM2, NRG1, PIN1, FMR1, SLC12A6, IQGAP1, STAT4, IL2, NCOR1, GBX2, HMG20A, ADGRE2, FHL2, FAM3B, SPZ1, CD28, DDX17, APC, NFKBID, RNH1, DMD, GSR, LCAT, TAF4, SERPINB7, TGFB3, MET, WDR4, MUC4, CDC14A, HSPA9, CDC73, TREX1, PLN, MEF2D, DYRK1B, IL17C, IPMK, CLEC4G, MME, OLR1, EHMT1, PAX6, HNRNPAB, AIM2, FOXO4, FBLN5, SMG6, NOS2, ADCYAP1, MAPK9, EFNA5, SRSF6, NRXN1, NDST1, SELPLG, IRAK3, FGFR4, TCL1A, KCTD11, C2, PDIA4, NFATC2, SNAI3, RECQL4, ZC3H13, IKBKG, AR, DDX20, EDNRB, WBP11, CNTN1, TSPAN5, GIMAP1-GIMAP5, STAT1, SLC22A3, GDF11, NRF1, SUCNR1, SLC9A1, SYVN1, CXCR3, BMX, LRP1, FOXP2, ADAM10, RBBP9, TFAP2B, KLK1, IREB2, PODXL, BTG2, RXFP2, COMMD1, NUDT2, SMARCB1, LAPTM4B, P2RX7, MAPK12, PRKG1, EIF2A, CD40, PSMD8, SCGB3A2, SLC15A4, MAP3K12, MRTFB, CCN5, ADAMTS1, TFAP2C, TG, TPH2, RGS2, TAF12, MEX3C, RPS19, STX12, LCN2, IGF2BP1, CCKBR, TNIP1, RUNX1, AP3B1, CLU, CTLA4, HBB, RGS18, GALNT3, GAB2, ORC2, ORAI1, EFNA1, CDHR1, CSNK1E, CLN5, ZNF282, PTEN, JADE2, GDF2, MAP2K6, GLI1, BMPR1B, PIK3CA, FOLR1, FGF21, MED1, NR3C2, RHOV, LOX, RGS10, PTK2, SMARCA4, GPD1, MUC1, HRG, CUL7, C3, STK40, AZGP1, NOTCH4, KEAP1, SIM1, HOXA7, IL1A, IL33, CXCL12, KLF3, KCNE3, THRB, ITM2B, HHEX, CD47, NOXO1, GLIS2, IL10, HSF2, DDR1, IL3, ADGRG1, ARHGDIG, ACKR3, GRHL2, PLCB1, COL1A2, CHUK, CNTF, CTNNB1, FOXO3, NPC1, HNF1A, ZNF496, SULT1E1, EGLN1, FBXL2, VDR, SETD2, ARHGAP4, NFATC4, CSF3, IBSP, FOSL1, PRR11, KNG1, TMBIM1, SOAT1, VIM, PRKAA1, IQSEC1, CASR, UBE2E3, EGF, S100A9, UGDH, WNT3A, ATF4, IHH, SHC1, PLAUR, ATXN3, DRD2, LMO2, APOE, DERL1, CLEC11A, RBP2, ATG5, C3AR1, TGFBR1, NOSTRIN, ITGB5, TXN, PLA2G2E, BHLHE40, SSTR2, MCOLN1, PPP3CA, LATS1, LRP8, GTF2B, ELAVL1, AGPAT1, STX4, TRMT13, CCL18, SOX9, AHR, PTGS2, PARP1, ARNT, CLDN4, SCD, POFUT1, FILIP1, ECE2, SUZ12, TSC2, MYOD1, ST8SIA1, ANXA1, ASXL2, BACH1, GRN, ERCC4, RXRB, XRN2, SPDEF, CD69, ALK, CD44, SMAD3, MBD5, SPON1, C5, RC3H1, CBR1, CIP2A, FDCSP, HOXD13, WNT7A, CCR2, TSPAN17, FH, MOG, SOX10, PLCD1, IL36A, MSI2, CMTM8, NCOA3, MTCH2, THBS2, SIRT1, EIF2B2, FBLN2, CDX2, GGA1, FAS, DSG3, PLAGL2, CLPP, WASF3, STAT5B, BRAP, RECQL, DNASE2, MGP, IKZF1, INHA, PTH, MMP1, HBEGF, SSBP1, FUT7, BEX2, PAK3, POU5F1, TIMP1, SETX, LPL, TLR2, CTSG, SLC1A5, AURKA, CXCL8, USP1, MAP3K3, CDKN1A, BGN, NME1, NFIX, MMP12, ITGAV, EDN1, MMP9, NR2F1, PDX1, FKBP10, NCOA2, SAFB, ZFYVE9, CDKN1B, NFKBIZ, DCN, PPARD, HOXD3, PDS5B, EFNA2, SIGLEC8, ENTPD7, RALBP1, GATA6, LMNB1, CRB2, MIEF2, IFI16, ITGA3, RUNX3, UQCC3, ATP6V0A1, BCKDK, TIMP3, RCE1, NTN4, DDX21, SNCA, IL17F, HOXC8, EGR1, SERPINF1, SLC30A3, MYO1B, ELF4, RTN3, ROCK1, FLI1, SOX4, NR4A3, TLR3, JAK1, S100A4, NOTCH1, CITED1, LIF, UXT, CCNK, CLCN3, POU2F1, TP53, B4GALNT2, BSG, ESRRG, ZNF184, NR4A1, TOP2B, SPARC, KITLG, BIRC5, CDH2, PAK4, PKP2, SMPX, VPS33B, SKIC2, POU2F3, PPARA, AQP1, RETNLB, INPP5D, IGF2R, SLC25A13, CYP2C8, MBD2, NGB, SIGLEC1, TNFSF11, APC2, TNFSF14, FOXP4, IL5, ACVR1, MYCN, SATB1, UPF2, PTPN11, BDNF, PDIA3, AP4E1, IRF6, RPTOR, MYC, EPAS1, VHL, RORA, OGT, LMAN1, HIC1, LAMA2, TSPAN14, CLDN7, COLQ, ETV7, CARD14, PRNP, STAT3, CHI3L1, GH1, KDM7A, GATA2, FOXO1, SEMA3F, DHCR24, CGA, TLR4, MNT, SUV39H1, CEBPB, SLC9A6, TWIST1, A2M, FZD9, GJC1, USF2, SKI, BACH2, RLN2, PRL, YY1, PDE4A, FN1, NOTCH3, PTP4A3, ERG, HP1BP3, UTP3, ZIC5, JARID2, COL9A1, CLIC4, RND3, NPM1, NFU1, RXRA, SYNCRIP, AXL, TM7SF2, CBLL1, PTPN23, PPP1R13L, NEDD4, FURIN, MYO6, PALS1, SUMO3, APH1A, DACH1, CFHR3, BMP10, SP1, TRAF3IP2, ATE1, IL18, NFE2, TNFSF12, RAG2, TSC1, ZBTB7A, WNT5A, THRAP3, F10, VCAN, NCOA4, PAX2, PDGFB, TGFB2, BMI1, CALR, AKAP12, TRIM28, VEGFA, FGF7, CCNA1, SMO, PTPRS, BRD2, BPIFB1, TENM1, NTF4, IGF1R, PKIA, CDH11, F2R, IL6R, NR3C1, DNAJB4, CASK, SOX3, PTPRG, ERN1, PML, OGA, SPRY1, WNT1, VEGFB, NEO1, ATP8A2, BAALC, LEP, PAX3, SCX, AK4, ARSA, CIB1, DNMT3A, PGR, GPBAR1, C5AR1, DCBLD2, ZEB1, RASSF1, DNMT1, STIM1, MAP2K4, NKX2-1, IL6, MAP2K1, APCS, PTS, MBD1, USP14, MAPK14, NR4A2, HEMK2, IGFALS, HOXA11, INSR, PPARG, ELF1, RPS4Y1, KDM6B, HSPA5, S100A6, UBA2, WASF1, GPR174, LDB1, PDIA6, BRAF, KDM6A, AK1, ZNF202, PRR5, TAF10, TAB1, DNAJB6, S100A14, CCL2, FZD7, GABARAPL2, RNF17, GBP1, TGFBR2, FGFR2, HMOX1, KCNK9, PICALM, SNED1, DUSP1, IL4, CCR1, EZR, GATA3, ANXA7, ACTA2, PDLIM2, IGFBP2, STIL, TYROBP, STK11, ASCL5, RB1, NKX3-1, CNTNAP1, HSPA4, CNR1, SOX1, CSF2, PRKCD, PDK1, HAT1, GRIN1, APOC1, DAG1, CCN4, RELB, MGAT3, ANGPT2, CSF1

Column: Table_2.XLSX-T1_CT_DLCOc_UpStream-Unnamed_2
Caption: Click here for additional data file
Genes (1340): ABCB4, THRA, MDM4, NEDD9, RPL39, SMAD2, ZEB1, SORT1, KRT5, IRF6, IGFBP3, EPAS1, HNRNPAB, ATE1, ACOX1, CREB1, DAG1, TCL1A, SOX3, ITGA11, PTPRR, SREBF1, HLTF, IL4, LMNB1, SYVN1, NR1H4, ARFGEF2, ANPEP, BMPER, PDGFC, QKI, ILK, NR1H2, F3, RARA, ITGAV, COMMD1, CAV1, CADPS, SNAI3, SCX, TNFSF12, BAG4, APBA2, TP63, FXYD5, RNF17, IL5, SPON1, DDX20, ST8SIA1, HNRNPA2B1, SOX13, CDH4, ILF3, EZH2, CBLL1, ITM2C, NSD1, FGF2, ADAMTS1, CUL7, RANBP3L, RGMB, STK39, CD36, RECQL4, CD40, KDM6B, IL9, PLCB1, ITGAM, CDC6, FOXC2, B4GALNT2, RCE1, SCARB1, PAK3, P2RX7, NCOA2, ESRRG, SDHB, RNH1, UBA2, TG, TXNIP, NSD3, IPMK, ST6GALNAC1, AURKA, XIAP, UXT, FGFR2, BPIFB1, CDK7, VDR, RPS4Y1, ARNT2, ZFPM1, DSG3, CD14, MFN1, PTH, POU5F1, TLR2, BMP4, APC2, TAF4B, CXCL12, CLIC4, ABCC8, OPA1, SPDEF, RGS18, GGA1, NFATC4, GPD1, ERBB2, AGER, PTCRA, CDKN1A, MYO6, S100A8, DYRK1B, CASK, MED16, OGT, AXL, JADE2, ATXN3, KLF11, NPM1, POMGNT1, CRB2, FAM3B, TIMP3, FZD7, EIF4G2, NEUROG3, ETV7, CSF3, IRF1, IKBKG, BCL2L11, IKBKB, SNX17, IDE, LOXL3, NOTCH4, GATA6, WBP11, HEMK2, IL11, CTNND1, TGFB1, E2F1, LATS2, TEK, FOXO1, SMCR8, PSEN2, EHD1, FBXO32, HAT1, SIX5, CDCP1, MZF1, SOST, SPRY1, CLCN5, INSIG1, RIN3, CDO1, CNTF, CNR1, USP14, FOXO3, HAS2, S1PR2, FCHSD2, CD69, IL11RA, ELF1, TXNDC5, PDIA4, CLU, INHBA, FBLN2, NLK, PLA2G2E, MTA2, SLC9A6, ZC3H13, AGT, SLC40A1, FDCSP, ITGB5, SMG6, POLR2A, LEPR, TRPM2, POFUT1, C5AR1, KLF4, SPOCK1, COL6A1, NR3C2, TBP, MIA, ERN1, RNASEH2B, LRRC32, CD38, BMP7, NTN4, CSF1, MPG, S100P, SAFB, HBEGF, COL1A2, EIF2A, MET, SCGB3A2, EPHB4, NRXN1, LGALS1, SMARCB1, EGLN1, CD28, INS, NR3C1, TAF5, SOX4, ADAMTS12, INHA, TRH, AIRE, H3C14, ZEB2, HM13, HSPA5, DRD2, P4HB, HOXC8, MALT1, THBS2, PRKG1, KLK1, HMMR, VCAN, PSMB11, POU2F3, MED1, MYOC, APOE, CITED1, MMP9, ERCC4, GMNN, TSPAN17, RXRA, SPINT2, MARCHF5, GBX2, PSEN1, GNAS, C3AR1, IGFALS, HK2, PROC, ATP8A2, SNAI2, CD44, SUMO3, CDH11, ARHGDIG, GPX5, PKIA, RBBP5, DUSP1, LRP1, ROCK2, NOX4, MGP, MEMO1, ANGPT2, RTN1, RCAN1, HTATIP2, IL36A, IL17RA, RHBDD1, KDM4B, SERPINH1, ACSS1, DACT1, TGFBR1, CNTNAP1, SNRNP70, NOTCH3, MYZAP, FBLN5, MRTFB, INPP5D, TPH2, FOXJ2, NFIX, LMO2, LRPAP1, EZR, PAK1, TAF4, MITF, MYL2, BEX2, TNFAIP6, GGA3, ELAVL1, STAT1, PIK3R1, COMMD3, SLC30A3, ADCY3, CFHR3, PTGS2, EFNA2, PKM, RALBP1, IFI16, TP53INP1, NOTCH1, ATP5IF1, LAMA2, CCNK, RGS10, SMO, ADTRP, CSF3R, CEACAM1, SLC1A5, TLN2, PTPN23, NPC1, TIMP2, LCP2, APOC3, BIRC5, AP3B1, ITGA5, WWC1, LOXL1, NECAB3, ALDH1A2, ZFYVE9, MYOD1, FOXN2, RBBP7, SAA1, NEIL2, TPM3, LIF, APBA3, OLR1, CYP4V2, PTPRS, EPHA4, CSNK1E, SMPX, CCNA1, GABARAPL1, MAPK13, FBXL20, RIPK1, RPTOR, IL17A, DNAJB4, APCS, MAPK12, SNX27, PDCD5, MAPK14, GGCT, BTG2, LTBR, ARF3, HIF1A, HOXA9, USF2, SPI1, RGCC, HIF3A, TGFB2, DDR1, JAK1, NR4A1, SNED1, COL9A1, COL18A1, IGF2R, GATA3, ANXA7, TNFSF11, FKRP, NFAT5, DPP4, UQCC3, PLA2G4E, SPP1, RHOV, ITGB1, SRSF1, RAC2, BANF1, PRR5, RER1, BMX, NGF, FLI1, GDF2, SETX, LAMC2, S100A2, CHADL, PALS1, CPEB1, CCN4, JAG1, CA4, RBP2, AOC3, CDH1, E2F3, SELPLG, NR4A3, PTGES, NFKBID, NFE2L2, NFYA, TFAP2C, STK11, TGFB3, DNASE2, BACE2, NR4A2, LAMA4, ONECUT1, KCNK9, TAF10, GSN, RGS2, CLEC1B, F10, GABARAPL2, BRAP, HRH3, NDRG1, IDH1, NHLRC1, PALMD, PLEK2, SIM1, FN1, GRIN1, ARCN1, ZC3H12A, FGF7, SLC2A3, POMC, APP, TLR4, PPARG, WNT1, TUBB1, PLAGL2, GH1, FLCN, FGF3, GNA15, ZNF184, TNF, PAX2, NFKB1, SUZ12, NFKBIA, AKT3, ECE2, SENP1, SOAT1, PTK2, C1QA, HRAS, EFNA3, GLIS2, IL1R1, CDH3, LTBP1, OGA, GLB1, MKNK1, ITGB3, SMAD3, AP4E1, SLC11A2, COL5A1, ORC2, MTTP, RAC1, KDM3B, USP1, THBS1, SORCS1, WDR4, PSG1, BHLHE40, AKT1, ACVRL1, THEM6, FOS, THBS4, GDF11, PSMB7, MCOLN1, SLC15A4, DCBLD2, CEBPB, RHO, GSR, ATF4, SOD1, ELOVL3, ADIPOQ, TSPAN14, SLC9A1, GALNT4, PLAU, TWF2, KLF3, ZIC5, SFN, LOX, TENM1, HOXA5, PTS, GPX4, SOD2, MAP3K1, CLEC11A, BRAF, TXN, DCN, ZNF282, FOXP4, STAR, ARHGAP31, STK17A, LEF1, CNTN1, COLQ, PTHLH, DDX17, SIGIRR, MSI2, RAB27B, IL15, IGFBP7, WNT7A, FAS, YY1, GATA1, KLF6, FBXL2, MYC, H1-2, SOX1, IL1RN, PDLIM2, SCUBE3, APOA1, IHH, DNAJA4, PTPRG, CCR1, EIF3E, CGA, PIK3CG, HOXA10, CCKBR, CCN2, YBX1, OTX2, GPX1, HNRNPU, TAC1, STAT3, MAP3K3, RBBP9, PKD1, SEMA3F, NOXO1, HIC1, SNRPA, NFKBIZ, EP300, ZDHHC21, MAP2K4, PIKFYVE, RETNLB, S100A14, IL17RC, EFNA1, NR5A2, GRM5, CBR1, PLAUR, HSPA4, TRMT13, ADORA2A, ESR1, RET, STAT5B, JAK2, MMP12, BTK, ZBTB7A, WNT5A, PTBP3, MYCT1, PRNP, MAPK1, TCF12, RELA, SUV39H1, PSMD8, RELB, SMARCA4, LAPTM4B, MTCH2, MUC1, SIM2, HOXD13, PIN1, KL, PRMT2, MIEF2, CMTM8, TBR1, CREBBP, ORAI1, MAP2K1, HNF1B, UCP1, SP1, ATOX1, LDB1, UBE2E3, DLX1, CYTL1, WASF3, TRAF3IP2, EDN3, THRAP3, TRAF6, GATA4, CSNK2A2, ANXA1, RNASEH1, AKT2, CCND1, MAD2L2, IRS1, CLPP, TGFBR2, MDK, LPL, SMAD7, EXOC8, TAB1, HBB, PDS5B, EEF1D, HNF1A, NOS2, TNFRSF11B, YWHAG, MSTN, RORC, SATB1, TWIST2, TP53, EHMT1, LEP, COP1, USF1, IL2, EGFR, HEPH, MECP2, SLC39A6, APOA4, SMYD3, FGF21, ITM2B, BTBD7, ADAM10, IFNGR1, NR1I2, DNMT1, RTN2, ID4, SLC12A6, MNT, DSTYK, IGF1R, SND1, SNAI1, UBA1, CIB1, MMP2, BAG1, RLN2, PRR11, SELP, DRAP1, GIMAP1-GIMAP5, UBQLN2, FXN, EDN1, PODXL, TSPAN10, APC, MEF2D, TMBIM1, XRN2, FOSL1, MMP1, LRP8, NCOA4, SORL1, EDNRB, IKZF1, GALNT3, CLCA2, MAVS, PML, CIP2A, TSPAN5, IL1B, PSME3, CFB, TFEB, AZGP1, FOLR1, FOXP3, MAP3K12, WT1, PDIA6, MBD5, QPCT, CDH2, TERT, ECM1, APH1A, SLC22A5, CEMIP, SOX9, ETV4, PAX6, LILRB1, BMP10, ASXL2, CST5, GRHL2, KLK6, NAT8, GPBAR1, PPP3CA, ERG, SULF2, CXCR3, ADGRE2, PLK1, ATF6, DNMT3B, C5, MMP8, CDK19, COMMD9, CSNK2A1, STAT5A, VEGFB, IL12B, SRC, POSTN, PIAS3, KRAS, KCNE3, ITGB6, ROCK1, CBX7, DSP, SENP7, RND3, MEIS2, KEAP1, GPR174, FGF1, JUNB, KCTD11, SFMBT1, PRRX1, LONP1, SRF, EIF2B2, RPS14, PITX2, CHI3L1, PPP3R1, ADAM12, SLC25A13, SMARCA5, NFU1, ITGA9, GJC1, MYB, IREB2, KLK5, CUX1, TSLP, LIPE, CLDN7, SHH, SERPINB7, CBFB, RALA, DEPTOR, NDST1, IRAK3, CDC73, FGFR1, CUL4B, IL1A, RELN, SPZ1, HSF2, A2M, F2, PDLIM1, MAPK3, S1PR4, FBN1, SOCS3, FOXA2, LCAT, PROX1, ACKR3, PDCD10, TIAL1, DSC2, ARNT, PAX5, B4GALNT1, CXCL8, EFNA4, RPL13A, SHC3, IL17F, COMMD5, UTP3, DMD, CLN5, MBD1, GRB10, RC3H1, CDX2, IL20, SUCNR1, MME, APLNR, EIF2B5, FZD9, RASSF1, CDC14A, NGEF, CCKAR, NEUROG1, GPD1L, IRF2, APBB2, TFAP2A, DHCR24, APBA1, ZNF202, AKAP12, LAMP1, IL10RA, HNF4G, PRKAA1, APOH, SENP2, THY1, PLA2R1, PLCD1, RXRB, HRG, ACTA2, ATG7, MAFB, HFE, XBP1, NTRK1, SDCBP, HOXA7, EDNRA, IBSP, PDIA3, MTA3, AGPAT1, C2, STMN2, MBD3, ACOT8, DDX21, GALNT6, OR51E2, JUND, SKIC2, IGFBP2, CLEC4G, IGFBP1, TAL1, ATP6V0A1, SERPINF1, PDX1, POU2F1, NR1H3, PAX3, MGAT3, FHL2, KDM6A, AR, USP8, ANTXR2, UPF2, NRG1, CCR2, FMOD, VEGFA, NCF2, AHR, AK4, SERPINB3, DGCR8, IGF1, MRGPRX3, CCN5, WASF1, DACH1, CDHR1, EMX2, LIPG, KDM7A, ERBB4, PSMB4, ATP2B2, ZFP36, ALYREF, AMBRA1, HOXA11, SP3, JARID2, ICAM1, SIRT1, ZNF507, LDLR, SSTR2, RTKN, DICER1, ARHGAP4, RTN3, BMPR1B, ARSA, RECQL, KDM8, MGAT5, SGTA, FUT7, IFNG, SMARCC1, ETV5, ABCA2, IL22, PECAM1, TNIP1, IQGAP1, SCGB1A1, IL17C, USP22, MAFK, BACH1, DERL1, PLN, GRN, CEBPA, IGF2BP1, CHUK, TYROBP, SLC22A3, TINCR, TSPAN15, IL13, AIM2, CARD14, BGN, LMAN1, S100A4, RUNX2, BSG, CLDN3, MEX3C, GAB2, CTBP2, MYF6, SFRP1, TIMP1, DYSF, TNFSF14, NCSTN, CXCL10, PPARGC1A, PRDM1, DLGAP1, TAFAZZIN, TLR9, FH, ROR1, HTT, GLI1, NOS3, NDUFAF3, NFATC2, MAPK8, RILP, CXCR4, CLCN3, FOXO4, VHL, MRTFA, ZNF496, IFRD1, ELF4, BAALC, DNMT3A, UPF1, TM7SF2, PTTG1, PAK4, EFNA5, SKI, NR2F1, IFNA2, PDE6B, HMG20A, RXFP2, SOX2, ACVR1, PPBP, GLIPR2, MUC4, HSF1, F11R, SULT1E1, NPAS1, STING1, NUDT2, TCF4, SNRPB, NAGLU, CDKN2A, LATS1, SHC1, APLN, LGALS3, BCR, STAT6, TNFRSF1A, SPRY2, OPRM1, NPAS3, RANBP10, KLF2, CALHM1, EHF, HAVCR2, HCAR1, HTR2B, TGFBI, IL18, HMGA1, SCD, PPP1R13L, MAP3K4, BIN1, CCL18, CCL2, CR1L, BMI1, FOXM1, MBD2, PTPN9, CETP, TP73, MAP2K6, STX12, SIGLEC8, TLR3, MAP1LC3B, ITGA3, VPS26A, C1QTNF1, FLT1, HAND1, MAPT, ZBTB18, LRP6, TRIM28, BRCA1, AFM, RB1, GTF2B, PPARA, SLC14A2, CSF2, NRF1, ALKBH5, FOXP2, SEC23B, TRIM2, GSDMB, AK1, HDAC6, SFTPD, EPO, SOX7, PRKCA, CLDN1, NCOA3, MYCN, RRM2, ADCYAP1, ADGRG1, NBEAL2, FDFT1, CDKN1B, BCKDK, HSPA9, CTLA4, WNT3A, MCAM, IL10, TAF12, VPS33B, RUNX1, PHB1, NR0B2, TSC2, AQP1, ECE1, ZBTB33, CX3CL1, NFYB, ZNF106, ABCA1, F2R, FASN, NCOR1, STK40, ENTPD7, TOP2B, FILIP1, SYNCRIP, BNIP3L, GABARAP, TFEC, MAPK9, IL6R, SMPD1, ARID1A, EHMT2, DEF6, BDNF, TSC1, GLIS1, PCGF2, PRKCD, PICALM, LCN2, IL3, SMAD4, HOXD3, PDGFB, CTSG, FMR1, PGR, PDK1, ATIC, GIT1, SRSF6, KPNA2, NPR1, CYP2C8, IL6, RPS19, MC4R, FGFR4, IQSEC1, ALK, CBX5, TOM1, NKX3-1, ESRP2, MTDH, LAMP2, PIK3CA, PTPN11, ATG5, RAF1, ITGB8, TUG1, FKBP10, RAB11FIP1, TAOK2, PTP4A3, IGFBP5, KDM1A, RRAS2, EGF, PPARD, INSR, SPARC, CEBPE, OSM, STX4, NFE2, STIL, NSRP1, STIM1, DAB2IP, ERCC3, C3, MOG, S100A6, CTNNB1, VIM, IL33, SETD2, NGB, GBP1, SSBP1, CALR, RAG2, FURIN, PRL, TCF3, NME1, THRB, SNCA, TWIST1, LIN28B, SMPD3, ENO1, NOSTRIN, SMYD1, CD47, NEDD4, BCAN, GATA2, SYNJ1, VIPAS39, FLOT2, FOXA1, ACO1, ESRRA, NEO1, TSKU, CLDN4, ESR2, PARP1, HMOX1, IVNS1ABP, JUN, RORA, S100A9, HGF, EGR1, PTP4A1, ST6GAL1, PTEN, APOC1, NKX2-1, CCN1, KITLG, DNAJB6, PTAFR, TREX1, KNG1, NTF4, AP2A1, BRD2, PDE4A, NT5E, NREP, ERBB3, COL4A3, PKP2, ALX1, TSPAN33, MYO1B, CTSA, UGDH, SIGLEC1, KLC1, PRKCB, TFAP2B, HNF4A, OCRL, ICAM5, BACH2, ASCL5, CASR, HHEX, FSCN1, HP1BP3, TGM2, KAT2B, SOX10, MFAP5, RUNX3, CYSLTR1
